Paper: PMC7610958
Gene lists read by software from the paper's tables and supplementary files (Rummagene). Names were converted to human gene symbols, whatever the organism studied; row order is not kept.

Column: EMS120610-supplement-Supplementary_Tables.xlsx-S2-Table_Full_results-Unnamed_12; EMS120610-supplement-Supplementary_Tables.xlsx-S4-Lookups_in_T2D-Unnamed_7
Genes (279): A4GALT ABCB10 ABCB11 ABCC8 ABCD1 ABO ACSL1 ADAMTS7 ADCY5 ADCY9 ADRA2A AEBP1 AGMO AGR2 AMPD3 ANK1 AR ARAP1 ARHGAP1 ARHGAP25 ARHGAP42 ARK2N ARL15 ARNT ARPC1A ASB15 ATAD2B ATP11A ATP2B4 BABAM2 BCL2 BLK BRCC3 BSN BTNL2 C2CD2L C2CD4A CAMK2B CARMIL1 CCNQ CD99L2 CDC123 CDC14A CDH1 CDKAL1 CEP68 CERS2 CERS6 CFAP161 CHRDL1 CLEC14A COBLL1 COL4A2 CRY2 CTAG2 CTU2 DCAF12 DGAT1 DGKB DNAH10 DNLZ DPYSL5 DVL2 EFCAB13 EGF ELP1 EML6 EPHA4 ERAL1 ETS1 EYA2 F8 F8A1 FADS1 FADS2 FADS3 FAM13A FAM234A FBLL1 FBRSL1 FBXO11 FDPS FGF12 FN3K FN3KRP FNDC3B FOLH1 FOXA2 FOXN2 FOXN3 FOXP4 FREM3 FTO G6PC2 G6PD GAB3 GAD2 GAS6 GCK GCKR GIPR GLIS3 GLP1R GLS2 GPX6 GRB10 GYPA GYS2 HACD3 HAVCR1 HBA2 HBB HBS1L HDAC7 HFE HHIP HK1 HKDC1 HMG20A HMGA2 IGF1 IGF1R IGF2BP2 IL27 INHBC INSR IRS1 ITGAD ITIH3 ITPR2 JAZF1 JMJD1C KANK1 KCNJ11 KCNQ1 KDM2B KL KLF14 KLF4 L1CAM LMAN1L LMO1 LST1 LVRN LYPLAL1 MACROD1 MADD MAEA MAP2K7 MAP3K10 MAPK8IP1 MBNL1 MECP2 MED9 MFSD2B MICB MLXIPL MTMR3 MTNR1B MYBL2 MYBPC3 MYO9B NAA25 NFE2L1 NFKBIL1 NFX1 NKX2-6 NOSTRIN NR1H3 NRBF2 NSDHL NT5C2 NUFIP2 NUP160 OR2B6 OR4A5 OR4S1 OR51E2 OR52N2 PCSK1 PDCD5 PDE2A PDE3A PDE6C PDGFC PEPD PEX11A PFAS PFKM PHB2 PHTF2 PIEZO1 PIK3C2G PLD1 PNKD PPARG PPFIBP2 PPIL6 PPP1R3B PRDM16 PSEN1 PSMD13 PTEN PTGDR PTPN11 QKI QPCTL QTGAL RAB10 RAB39B RAI1 RBL2 RBM38 RFX6 RGS11 RGS17 RHCE RIPOR2 RMI2 RREB1 RSPO3 S1PR3 SCRN3 SENP1 SGF29 SH2B3 SHBG SIRT3 SIX3 SLC20A2 SLC25A47 SLC2A2 SLC2A4 SLC30A8 SMIM1 SMIM29 SNAPC4 SPC25 SPTA1 SPTB SREBF1 SRRM3 STAC3 STEAP2 STYXL1 SWAP70 SYF2 SYN2 SYT1 TBCD TCF7L2 TET2 TH THADA TKTL1 TLE4 TMC6 TMEM18 TMEM45A TMLHE TMPRSS6 TP53INP1 TPD52 TRAIP TRIB1 USP4 VEGFA VHLL VPS13A VPS13C VSX1 WARS1 YKT6 ZBTB38 ZC3H4 ZFP36L2 ZHX3 ZMIZ2 ZNF311

Column: EMS120610-supplement-Supplementary_Tables.xlsx-S3-novel-Unnamed_5
Genes (87): A4GALT ADAMTS7 ADCY9 AGR2 AR ARHGAP1 ARHGAP25 ARK2N ARPC1A ATP2B4 BLK CARMIL1 CD99L2 CDC14A CFAP161 CHRDL1 CLEC14A COL4A2 EML6 EPHA4 ETS1 FBLL1 FDPS FGF12 FOLH1 FOXN3 FOXP4 GAD2 GPX6 GYS2 HACD3 HAVCR1 IL27 INHBC INSR IRS1 ITGAD ITIH3 JMJD1C LMAN1L LMO1 LVRN MAP2K7 MAP3K10 MYBL2 NFX1 NKX2-6 NRBF2 NSDHL NT5C2 OR2B6 OR4A5 OR51E2 OR52N2 PDE3A PFAS PHTF2 PIK3C2G PNKD PPFIBP2 PRDM16 PSEN1 PTEN PTGDR QKI RAB10 RBM38 RFX6 RGS17 RIPOR2 RMI2 RPS10-NUDT3 RRP7A SLC8A1 SMIM1 STAC3 STIMATE-MUSTN1 SYT1 TMEM45A TPD52 TRIB1 VPS13A VSX1 ZBTB38 ZC3H4 ZMIZ2 ZNF311

Column: EMS120610-supplement-Supplementary_Tables.xlsx-S13-99_CSfewer50-Unnamed_4
Genes (113): ABO ACSL1 ADCY5 ADRA2A AGMO AGR2 ARAP1 ATP2B4 BABAM2 BCL2 BTNL2 C2CD4A CARMIL1 CDC123 CDC14A CDKAL1 CERS2 CFAP161 CLEC14A COBLL1 COL4A2 DGAT1 DNLZ DVL2 EML6 EYA2 FADS2 FAM234A FBLL1 FBRSL1 FGF12 FN3KRP FOXA2 FOXN3 FTO GAD2 GIPR GLIS3 GLS2 GPX6 GRB10 HBB HBS1L HDAC7 HFE HMG20A IGF1R IGF2BP2 IL27 INHBC INSR IRS1 ITGAD ITPR2 JAZF1 KCNJ11 KCNQ1 KL KLF14 KLF4 LMO1 MAP3K10 MBNL1 MED9 MLXIPL MTNR1B NFX1 NUFIP2 OR2B6 OR4A5 OR51E2 OR52N2 PCSK1 PDCD5 PDE6C PEPD PFAS PFKM PHB2 PIEZO1 PPFIBP2 PRDM16 PTGDR RBM38 RGS11 RGS17 RHCE RIPOR2 RREB1 SCRN3 SHBG SIX3 SLC20A2 SLC30A8 SMIM1 SRRM3 STAC3 TCF7L2 TH TLE4 TMC6 TMEM45A TRAIP TRIB1 USP4 VEGFA WARS1 ZBTB38 ZC3H4 ZFP36L2 ZHX3 ZMIZ2 ZNF311

Column: EMS120610-supplement-Supplementary_Tables.xlsx-S14-88signalsPPAg0_9-Unnamed_4
Genes (59): ABCB11 ADCY5 ADRA2A AGR2 AMPD3 ANK1 BCL2 BTNL2 CAMK1D CAMK2B CARMIL1 COL2A1 CRY2 DGKB DNLZ DVL2 FBRSL1 FGF12 FOXA2 G6PC2 GAS6 GCK GCKR GLIS3 GLP1R GPX6 H4C3 HBA2 HBB HBS1L HDAC7 HK1 HKDC1 INHBC INSR KCNQ1 LMO1 MBNL1 MTNR1B MYO9B NUFIP2 OR2B6 OR51E2 OR52N2 PEX11A PIEZO1 PRR20D PTGDR RBM38 RREB1 S1PR3 SIX3 SMIM1 TMC6 TMC8 TMPRSS6 ZBTB38 ZFP36L2 ZMIZ2

Column: EMS120610-supplement-Supplementary_Tables.xlsx-S19-eQTL_Colocalizations-Unnamed_12
Genes (122): AAMP ABO ACP2 ACSS1 ADCK5 ADCY5 ANK1 ANKRD18B APEH APOBR APRT ARK2N ARPC2 BCL7B BET1L BUD31 C2CD2L CAMK1D CDC123 CDH1 CHD4 CIRSR CTC1 CTNNAL1 CYP1A1 DGKB DNAJC4 DPAGT1 DPP8 EFCAB13 ELP1 EMILIN1 ENTREP3 ERAL1 FADS1 FADS2 FAM13A FAM222B FBLL1 FERMT1 FN3K FNBP4 FXR2 GLS2 GPBAR1 GPR155 GPX1 GTPBP10 HACD3 HADHA HAVCR1 HECTD4 HINFP IGF2BP2 IKBKB INKA1 INSR IRS1 ITGAD ITIH4 JAZF1 KLF14 KPNB1 LDHB LPCAT3 MADD MBNL1 MICAL1 MLXIPL MYBL2 NAA25 NFATC2IP NFX1 NKX6-3 NPEPPS NPIPB7 NRBF2 PCSK1 PDCD5 PDE3A PDGFC PHTF2 PTPN12 RARS1 RBL2 RBM25 RBM38 REEP3 RGS17 RNF25 SCRN3 SIRT3 SLC20A2 SLC2A1 SMIM1 SMIM19 SMPD2 SPC25 SPRYD4 SPTBN1 SPX STARD10 SULT1A1 SULT1A2 TBKBP1 TBL2 TCTA TET2 TMBIM1 TMEM258 TMEM45A TOMM70 TP53INP1 TRIM63 TSC22D2 TUFM UBXN2A USP4 VPS13A WARS1 ZKSCAN8 ZNF664

Column: EMS120610-supplement-Supplementary_Tables.xlsx-S20-HbA1c_Signal_Class-Unnamed_0
Genes (125): A4GALT ABCB11 ABO ADCY5 AGMO AMPD3 ANK1 ARHGAP25 ARHGAP42 ARK2N ARPC1A ASB15 ATAD2B ATP11A ATP2B4 BTNL2 C2CD2L CARMIL1 CDC123 CDH1 CDKAL1 CERS2 CFAP161 CTU2 DCAF12 DGKB DNLZ ERAL1 F8 FADS1 FADS2 FADS3 FAM234A FBXO11 FDPS FN3K FN3KRP FNDC3B FOXN2 FOXN3 FREM3 FTO G6PC2 GAD2 GAS6 GCK GIPR GPX6 GYPA HACD3 HAVCR1 HBS1L HFE HK1 HMG20A IGF2BP2 IL27 ITGAD KCNQ1 KL KLF4 LST1 MFSD2B MLXIPL MTNR1B MYBPC3 MYO9B NAA25 NFKBIL1 NR1H3 OR2B6 OR52N2 PDCD5 PFAS PFKM PHB2 PIEZO1 PLD1 PNKD PPIL6 PSEN1 PSMD13 PTPN11 RAB10 RAI1 RBM38 RGS11 RHCE RIPOR2 RMI2 RREB1 S1PR3 SCRN3 SENP1 SGF29 SH2B3 SHBG SIRT3 SIX3 SLC20A2 SLC25A47 SLC2A2 SLC30A8 SMIM1 SPC25 SPTA1 SPTB SREBF1 STAC3 SWAP70 SYF2 SYN2 TBCD TCF7L2 TH TKTL1 TMC6 TMPRSS6 TRIB1 USP4 VHLL VPS13A VSX1 ZFP36L2 ZNF311
